Gene lists read by software from the paper's tables and supplementary files (Rummagene). Names were converted to human gene symbols, whatever the organism studied; row order is not kept.

Genes (14): AFF4, AGR3, C5orf24, CTSZ, DHRS2, ERGIC1, FGD4, HINT3, HMGCS1, LGALS2, PURB, S100A2, SIAE, SLC4A4
Column: GHFBB-12-246.nxml--Unnamed_1
Caption: information. These genes are focused for degree and betweenness centrality analysis as tabulated in **table 2**  The list of DEGs with their corresponding centrality values in the constructed network. BC stands for betweenness centralityHINT3SIAEFGD4S100A2CTSZ*SLC4A4AGR3PURB*HMGCS1*AFF4*ERGIC1LGALS2C5orf24DHRS2*

Genes (9): AGR3, C5orf24, ERGIC1, FGD4, HINT3, LGALS2, S100A2, SIAE, SLC4A4
Column: GHFBB-12-246.nxml--Gene

Paper: PMC6668765
